Paper: PMC10882055
Source: Rummagene, which extracts columns of genes from supplementary tables. Genes are given as human symbols even where the study used another organism, and not in the table's order.

Column: 41467_2024_45716_MOESM9_ESM.xlsx-Suppl_Fig_S1C-Unnamed_0
Genes (7): DLL4, JAG1, JAG2, NOTCH1, NOTCH2, NOTCH3, NOTCH4
